Paper: PMC3529674
Source: Rummagene, which extracts columns of genes from supplementary tables. Genes are given as human symbols even where the study used another organism, and not in the table's order.

Column: 1756-8722-5-66.nxml--TLR_Receptors
Caption: The most obvious way that miRNAs can affect TLR/IL-**1**  miRNAs Targets within the TLR/IL-β Signaling PathwayTLR2TLR4TLR RegulatorsSOCS1SHIP1IL-10
Genes (5): IL10, INPP5D, SOCS1, TLR2, TLR4
